Paper: PMC5882777
Gene lists read by software from the paper's tables and supplementary files (Rummagene). Names were converted to human gene symbols, whatever the organism studied; row order is not kept.

Column: fimmu-09-00518.nxml--Targets
Caption: for the development of new strategies to control leprosy and its reactional episodes (Table **1**)  Innate immunity-modulating strategies and possible therapeutic targetsTLR2TLR4TLR9NOD1NOD2Bcl-2TNFAutophagy
Genes (7): BCL2, NOD1, NOD2, TLR2, TLR4, TLR9, TNF
